Paper: PMC7873738
Source: Rummagene, which extracts columns of genes from supplementary tables. Genes are given as human symbols even where the study used another organism, and not in the table's order.

Column: fonc-10-582827.nxml--Process
Caption: heparan sulfate chains, based on RNA-seq data and clinical information from the TCGA-HNSC ( **Table 3**)  Differential expression of enzymes synthesizing HS (n = 43 pairs, TCGA) and their impact on overall survival of patients from the TCGA study (n = 499) evaluated by the multivariate model adjusted for age, gender, smoking history, tumor stage, and radiation therapy as described in the methodFormation of the linker regionXYLT2Add the 2nd GalAdd the 3rd GalAdd the 4th GlcAB3GAT2B3GAT3HS-GAG elongationEXTL3Add the GlcNAc and GlcA alternativelyEXT2HS-GAG modificationNDST2NDST3NDST4Epimerase GlcA->IdoA2-O-sulfation of IdoA3-O-sulfation of GlcNHS3ST2HS3ST3A1HS3ST3B1HS3ST4HS3ST5HS3ST66-O-sulfation of GlcNSHS6ST2HS6ST3Removal of 6-O-sulfationSULF2HS-GAG degradation
Genes (17): HS3ST3A1 B3GAT2 HS3ST2 XYLT2 HS3ST6 EXT2 HS6ST3 EXTL3 HS3ST5 HS6ST2 NDST2 NDST4 B3GAT3 NDST3 HS3ST3B1 SULF2 HS3ST4
